Gene lists read by software from the paper's tables and supplementary files (Rummagene). Names were converted to human gene symbols, whatever the organism studied; row order is not kept.

Genes (19): SSTR2, PEMT, SDK2, TMEM100, CDC42EP4, KCNJ16, KCNJ2, RPL38, ABCA5, COG1, SLC39A11, MED9, COPS3, VCF1, MAP2K6, CPSF4L, RASD1, USP22, RNPS1
Column: pone.0156199.s002.xls-Plan1-Unnamed_1
Caption: the synteny information of specific genetic markers combined with a hierarchical clustering (Fig 1B) (**S1 Table**)  Sox9 genetic markers.The important markers of Sox9, Sox9a and Sox9b are highlighted in blue, green and orange, respectively. The presence (1) or absence (0) of a specific marker is depicted.(XLS)  Click here for additional data file

Paper: PMC4873142
